Paper: PMC9581974
Source: Rummagene, which extracts columns of genes from supplementary tables. Genes are given as human symbols even where the study used another organism, and not in the table's order.

Column: 41597_2022_1676_MOESM3_ESM.xlsx-suptable3_liver_normal_h30_r0_5-Unnamed_0
Caption: Genes were normalized using the Sctransform package, and high-variable genes (n = **3**)  Supplementary Table 3
Genes (243): A2M, ACP5, ACTA2, ACTB, ACTG1, ADAMTS13, ADH1A, ADH1B, ADH1C, ADIRF, AEBP1, AGT, AHNAK, AKR1C1, ALDOB, ANXA4, AOX1, APOA5, AQP1, AQP11, ASS1, B2M, BGN, C11orf96, C12orf57, C1QA, C1QB, C1QC, C7, CALM2, CAV1, CAVIN1, CCDC3, CCDC85B, CCL19, CCL21, CCN2, CD163, CD24, CD44, CD52, CD53, CD5L, CD74, CETP, CFL1, CLDN5, COL14A1, COL1A1, COL1A2, COL3A1, COL6A1, COL6A2, CORO1A, COTL1, COX7A1, CPE, CPVL, CRIP1, CRIP2, CRP, CSRP1, CST3, CUTA, CXCL12, CXCL14, CYP1A1, CYP1A2, CYP2A6, CYP2C19, CYP2E1, CYP3A4, DCN, DCXR, DDX5, DEFB1, DGAT2, DKK3, DNASE1L3, DPT, DSTN, EEF1A1, EEF1G, EFEMP2, EGFL7, EGR1, ENG, FAU, FBLN1, FBLN5, FGB, FGFR3, FGG, FGL1, FLNA, FOS, FTH1, FXYD2, GAMT, GLS2, GLUL, GPX3, GRN, GSN, GSTA2, GSTP1, H1-10, HAL, HAMP, HBA1, HBA2, HBB, HLA-A, HLA-B, HLA-DPA1, HLA-DPB1, HLA-DQA1, HLA-DQB1, HLA-DRA, HLA-DRB1, HLA-E, HNRNPH1, HSPB1, IGFBP2, IGFBP3, IGFBP5, IGFBP6, IGFBP7, IL32, INMT, ISLR, ITLN1, JAG1, JCHAIN, JUNB, KLF2, KRT7, LAMC3, LAPTM5, LBH, LBP, LGALS1, LIMS2, LMNA, LTB, LTBP4, LUM, LYZ, MARCO, MCAM, MFAP4, MFGE8, MGP, MMRN1, MT1G, MUSTN1, MXRA7, MYH11, MYL6, MYL9, MZT2B, NCOR2, NET1, NNMT, NOTCH3, NPW, OAT, PKM, PLAC9, PLEC, PRELP, PTGDS, PTH1R, PTMA, PTPRC, RNASE1, RPL10, RPL10A, RPL13, RPL17, RPL18, RPL18A, RPL22, RPL28, RPL32, RPL34, RPL35A, RPL36A, RPL37, RPL4, RPL5, RPL7, RPL8, RPL9, RPLP1, RPLP2, RPS10, RPS11, RPS12, RPS14, RPS15, RPS15A, RPS19, RPS21, RPS26, RPS27A, RPS29, RPS4X, RPS5, RPS6, RPS7, RPS8, RPSA, S100A4, S100A6, SAA1, SAA2, SCGB3A1, SDS, SELENOM, SELENOW, SERPINA1, SLC25A6, SLC38A4, SLCO1B3, SOD3, SPARC, SPARCL1, SPP1, SRGN, TAGLN, TAGLN2, TIMP3, TM4SF1, TMSB10, TMSB4X, TNXB, TPM2, TUBA1A, TXNIP, UBA52, VIM, VWF

Column: 41597_2022_1676_MOESM3_ESM.xlsx-suptable3_liver_normal_h30_r0_5-gene
Caption: Genes were normalized using the Sctransform package, and high-variable genes (n = **3**)  Supplementary Table 3
Genes (242): A2M, ACP5, ACTA2, ACTB, ACTG1, ADAMTS13, ADH1A, ADH1B, ADH1C, ADIRF, AEBP1, AGT, AHNAK, AKR1C1, ALDOB, ANXA4, AOX1, APOA5, AQP1, ASS1, B2M, BGN, C11orf96, C12orf57, C1QA, C1QB, C1QC, C7, CALM2, CAV1, CAVIN1, CCDC3, CCDC85B, CCL19, CCL21, CCN2, CD163, CD24, CD44, CD52, CD53, CD5L, CD74, CETP, CFL1, CLDN5, COL14A1, COL1A1, COL1A2, COL3A1, COL6A1, COL6A2, CORO1A, COTL1, COX7A1, CPE, CPVL, CRIP1, CRIP2, CRP, CSRP1, CST3, CUTA, CXCL12, CXCL14, CYP1A1, CYP1A2, CYP2A6, CYP2C19, CYP2E1, CYP3A4, DCN, DCXR, DDX5, DEFB1, DGAT2, DKK3, DNASE1L3, DPT, DSTN, EEF1A1, EEF1G, EFEMP2, EGFL7, EGR1, ENG, FAU, FBLN1, FBLN5, FGB, FGFR3, FGG, FGL1, FLNA, FOS, FTH1, FXYD2, GAMT, GLS2, GLUL, GPX3, GRN, GSN, GSTA2, GSTP1, H1-10, HAL, HAMP, HBA1, HBA2, HBB, HLA-A, HLA-B, HLA-DPA1, HLA-DPB1, HLA-DQA1, HLA-DQB1, HLA-DRA, HLA-DRB1, HLA-E, HNRNPH1, HSPB1, IGFBP2, IGFBP3, IGFBP5, IGFBP6, IGFBP7, IL32, INMT, ISLR, ITLN1, JAG1, JCHAIN, JUNB, KLF2, KRT7, LAMC3, LAPTM5, LBH, LBP, LGALS1, LIMS2, LMNA, LTB, LTBP4, LUM, LYZ, MARCO, MCAM, MFAP4, MFGE8, MGP, MMRN1, MT1G, MUSTN1, MXRA7, MYH11, MYL6, MYL9, MZT2B, NCOR2, NET1, NNMT, NOTCH3, NPW, OAT, PKM, PLAC9, PLEC, PRELP, PTGDS, PTH1R, PTMA, PTPRC, RNASE1, RPL10, RPL10A, RPL13, RPL17, RPL18, RPL18A, RPL22, RPL28, RPL32, RPL34, RPL35A, RPL36A, RPL37, RPL4, RPL5, RPL7, RPL8, RPL9, RPLP1, RPLP2, RPS10, RPS11, RPS12, RPS14, RPS15, RPS15A, RPS19, RPS21, RPS26, RPS27A, RPS29, RPS4X, RPS5, RPS6, RPS7, RPS8, RPSA, S100A4, S100A6, SAA1, SAA2, SCGB3A1, SDS, SELENOM, SELENOW, SERPINA1, SLC25A6, SLC38A4, SLCO1B3, SOD3, SPARC, SPARCL1, SPP1, SRGN, TAGLN, TAGLN2, TIMP3, TM4SF1, TMSB10, TMSB4X, TNXB, TPM2, TUBA1A, TXNIP, UBA52, VIM, VWF
